Paper: PMC11954868
Source: Rummagene, which extracts columns of genes from supplementary tables. Genes are given as human symbols even where the study used another organism, and not in the table's order.

Column: 41598_2025_Article_95324.nxml-Table_1-Genes
Genes (7): CCL2, CD68, ICAM1, IL6, MMP2, SERPINE1, TIMP1
